Paper: PMC5916945
Source: Rummagene, which extracts columns of genes from supplementary tables. Genes are given as human symbols even where the study used another organism, and not in the table's order.

Column: 41598_2018_24457_MOESM2_ESM.xlsx-HighLevel-Gene; 41598_2018_24457_MOESM2_ESM.xlsx-Annotation_score-Unnamed_0
Caption: MGI (Fig. 1) using a high-level SPARQL federated query (see Methods and Supplementary Fig. **S1**)  Supplementary Data S1
Genes (537): PRKACA MOK NTRK2 EPHB2 AKT2 IRAK2 CDK11A TYK2 CSNK1G2 NEK4 STRADB CSK GRK4 CSNK1D FGFR3 INSRR CAMK1 CSNK1E SLK TNK1 SBK1 ALPK1 CLK1 TRIB3 WNK4 CDK2 PAK2 ACVR1B MET ROR2 CDKL3 DSTYK TTK PRKCA DYRK4 SIK2 ROCK2 TGFBR1 RIPK4 MAP3K3 MAP3K15 CIT SIK3 HIPK2 LIMK1 MAP3K10 IGF1R JAK2 SNRK FYN SYK SRPK3 NRK MINK1 HCK RPS6KL1 ATM MAP3K20 ADCK5 STK17B NME9 AURKB MAP3K13 PKN2 TXK MYLK PIM3 DYRK1B MTOR PLK1 NEK11 MYO3B RIPK1 GRK5 MAP2K5 HASPIN PRKG1 PRKX BAZ1B DMPK TBCK UHMK1 PDPK1 ULK4 GASK1A EIF2AK4 CAMK4 FLT1 MKNK2 TNIK PRKCZ PRKD2 PIM2 PAK3 SCYL3 ITK SGK1 EPHA6 NEK1 TRIM24 TAF1 BMX IKBKE MAPK6 GUCY2D KSR2 TRIM28 NEK8 MAPK12 EPHB1 RNASEL EPHB4 MYLK4 TLK2 CDK8 LIMK2 TLK1 RIOK2 MAPK10 BMPR1A EGFR MAP3K1 CSF1R STK3 SPEG BMPR2 MAP2K3 WHR1 STK38 ULK1 CLK2 FER IKBKB ADCK1 IRAK1 RPS6KA6 STK40 NME6 EPHA5 ACVR2B GUCY2F JAK1 BRSK1 PRKCG RPS6KA4 PRKDC ACVR2A RET STKLD1 MAP2K4 DAPK2 PTK7 ABL2 TRRAP STK32B ILK PAN3 NME4 STYK1 DYRK3 CLK3 MAPK11 LYN SRMS STK39 CSNK2A2 PKN3 EPHA2 KIT KSR1 EPHA10 RPS6KA5 MAPK8 NEK10 GASK1B MAPK1 MYLK2 PDK1 PIM1 MAP3K21 CDKL1 OXSR1 CERT1 MAPK9 TEC ALPK3 TTBK1 STK38L HUNK FAM20A EPHB6 CASK MAP4K3 NEK7 ERN1 STK25 PDK3 CAMKV SBK3 TRPM7 RPS6KB2 CDC42BPA FAM20B ANKK1 PRKACB MAP3K7 BRD2 ADCK2 CDK11B ABL1 EIF2AK3 TSSK1B AAK1 MAP3K8 MARK4 MAP2K7 LATS2 TSSK3 MAPK3 STK33 MAP3K19 AKT3 WEE1 NRBP2 MAP2K2 PRKCI RIOK1 PRKCB LMTK1 MAST4 STK24 PAK4 MAP3K9 MYLK3 AMHR2 YES1 NME7 NIM1K MAPK13 BRAF FLT3 GRK3 TEX14 PKN1 DYRK2 PTK2B PRKACG PLK3 RSKR TRIB1 DAPK1 NEK3 PRKAA2 STK4 MST1R MKNK1 FLT4 PKDCC ZAP70 CDC42BPG CAMKK1 BUB1 CDK12 WNK2 GSK3A GRK1 SIK1 TAOK2 NPR2 TRPM6 TRIM66 MAST3 PRKCQ SGK3 CAMK1G CDK14 CHEK2 ARAF PTK6 HIPK4 PDK2 BRD3 CLK4 NME2 MARK2 LCK MAP3K5 RPS6KC1 STK17A CDK5 DDR1 CSNK2A1 ACVR1 PRKAA1 MATK PNCK LRRK1 NUAK2 FGR RPS6KA2 PRP4K MUSK NME1 EIF2AK1 MAP4K5 CDK6 STK32C MARK3 CDK3 LRRK2 FGFR2 MAPK14 MAST1 TBK1 BRD4 SBK2 MAP2K6 PRKG2 BRSK2 DCLK1 MELK BRDT CDK4 BUB1B PAK6 PTK2 TAOK3 MASTL MLKL STK31 PHKG1 LMTK3 CAMK2G FGFR4 MAST2 AKT1 RYK CAMK2B TYRO3 CDK19 PIK3R4 CSNK1A1 OBSCN MAP3K11 HIPK3 STK11 HIPK1 ULK3 MAPK4 PASK ERBB2 PDGFRA PHKG2 BAZ1A TESK1 PRKCH JAK3 PXK NEK9 ALK RIOK3 BLVRA FGFR1 CAMKK2 NEK5 PSKH1 PINK1 RPS6KA3 AXL STRADA MOS MAP2K1 DAPK3 PBK CDK20 MAP3K2 ROCK1 TNNI3K TP53RK TTBK2 STK10 TRIM33 FRK CSNK1A1L STK16 RPS6KB1 EPHA1 GRK2 BTK CDKL4 CDKL2 KDR CDK18 MAPK7 TAOK1 CDK7 TGFBR2 MAPK15 RPS6KA1 CSNK1G1 MAP4K4 COQ8B PRAG1 SCYL1 SCYL2 MAP4K1 ERBB3 CDK15 CHUK COQ8A GTF2F1 ERN2 CHEK1 MAP3K4 PAK1 IRAK4 MYO3A NME5 CDKL5 MAPKAPK2 NTRK1 ROS1 BMPR1B PKMYT1 NLK LATS1 PAK5 PRKD3 CAMK2A FES NUAK1 IRAK3 EEF2K PDIK1L MAP4K2 MAP3K12 VRK2 EPHA3 SRPK1 CDC7 MERTK NME8 PLK4 DYRK1A PRKCD DCLK2 RIPK2 TIE1 AURKC MAP3K6 NTRK3 TEK MARK1 STK26 BMP2K CDK1 FASTK EPHA8 CDK13 SRPK2 TESK2 ROR1 EIF2AK2 GRK6 TAF1L ACVRL1 MAPKAPK3 DDR2 STK32A TSSK4 LMTK2 CDK16 EPHA4 KALRN TRIO NRBP1 ABR INSR PDGFRB RAF1 TTN ACVR1C NPR1 CDK9 GRK7 CDK10 CAMK2D STK35 AURKA GAK WNK1 VRK1 PSKH2 EPHB3 LTK CILK1 PDK4 STK36 TRIB2 PEAK1 SRC VRK3 TNK2 BCKDK NEK2 MAPKAPK5 FJX1 TSSK6 MAP3K14 ATR SMG1 CDC42BPB DCLK3 MAK EPHA7 WNK3 WEE2 GSK3B ALPK2 NEK6 CAMK1D ERBB4 GUCY2C PRKCE PRKD1 NME3 FAM20C PLK2 CDK17 SGK2 RIPK3 POMK ULK2 CSNK1G3 BCR TSSK2 BLK

Column: 41598_2018_24457_MOESM2_ESM.xlsx-VEA_Sig-Gene
Caption: MGI (Fig. 1) using a high-level SPARQL federated query (see Methods and Supplementary Fig. **S1**)  Supplementary Data S1
Genes (81): CAMK4 FGFR2 PDGFRA PRKD1 LRRK2 TNNI3K PRKCB HCK ROS1 KIT NTRK1 KDR EGFR BRAF PRKG1 PRKACG PAK5 MAPK4 IRAK3 ROR2 MYO3A MAP2K4 TTN TSSK1B BRDT OBSCN PIM1 PAK2 ERBB2 EPHA7 EPHB2 ERBB4 ACVR1B CHEK2 STK31 EPHA8 MAP2K3 MOS ERBB3 ZAP70 CSNK1A1L ACVR2A TGFBR2 PDK4 PRKACA EPHB1 MAP2K1 TIE1 MAP2K7 AXL ITK ATM RIPK4 NME8 MTOR DCLK1 EPHA5 FLT3 MUSK SBK2 LCK FES PSKH2 EPHA6 RET EPHA3 AKT1 INSRR TGFBR1 NTRK3 PRKCG ALK JAK2 STK32B PRKCQ JAK3 EPHA10 ACVR1C MYLK3 TAF1L TRPM6

Column: 41598_2018_24457_MOESM2_ESM.xlsx-MEA_Sig-Gene
Caption: MGI (Fig. 1) using a high-level SPARQL federated query (see Methods and Supplementary Fig. **S1**)  Supplementary Data S1
Genes (169): NEK6 MAP2K3 MAPK10 RYK RAF1 EPHA1 TNK1 FGFR2 BCR BLVRA STK4 CDK10 PTK2 CDK2 RPS6KC1 AURKA CSNK1G3 LCK JAK2 MET FGR MAPKAPK2 GAK PDPK1 INSR GSK3A MAST1 YES1 PRKACA GTF2F1 MERTK AKT2 GRK2 CSF1R CLK1 ZAP70 IKBKB HCK ARAF TEC PIM2 RPS6KA6 MAPK8 PDGFRB FRK MAP2K1 MAST3 EGFR FGFR3 MLKL CHEK2 CSNK1A1 RPS6KA3 EPHB4 SYK EPHA5 WNK4 BLK PAK2 SLK PRKDC OXSR1 STK35 ACVR1B NEK9 BTK EPHB2 MINK1 RPS6KB2 TBK1 PRKCQ NME4 PRKCI STK10 GSK3B STK39 EPHB1 EPHA7 ABL2 STK3 FER CDK7 CDK3 SRC MAPK9 CDK5 PRKCD BRD4 AXL SGK1 ITK CDK4 AKT3 CILK1 EIF2AK2 RET FLT3 ILK MAP4K4 EPHA3 NTRK2 PKN2 CSK MAP3K20 BAZ1B BRDT IRAK1 MAPK3 MAPKAPK3 PBK MAPK1 RPS6KB1 NME3 CDK11B FYN STK26 NME2 CAMK2G MELK PAK1 CDK11A CSNK2A1 IGF1R TTN NEK7 BMP2K TGFBR1 MARK2 RPS6KA1 AKT1 JAK1 EPHB3 ABL1 KIT BRAF DYRK3 RPS6KA2 LRRK2 CDK6 SRPK1 PKN1 MAPK14 FGFR1 PRP4K ERBB2 MAST2 TTK DDR1 CDK1 VRK1 AURKB LYN CSNK1G2 PRKCB TRIO NME1 MAP2K2 PLK1 BMPR1A PRKACB RPS6KA4 CSNK1A1L PDGFRA PRKCA EPHA2 PRKAA1 PRKAA2 CDK9 TNK2

Column: 41598_2018_24457_MOESM2_ESM.xlsx-CNV-Gene
Caption: MGI (Fig. 1) using a high-level SPARQL federated query (see Methods and Supplementary Fig. **S1**)  Supplementary Data S1
Genes (445): NEK8 STK32B CDK5 MAPKAPK2 RPS6KB1 RIOK1 SCYL3 CIT CLK2 BAZ1B NRBP2 MAPK7 LIMK2 STK32A ATM PRKCH PDPK1 CLK3 CSF1R PXK ATR STK3 CSNK2A2 RIPK1 MOK TRRAP MAK RPS6KL1 WEE1 MYLK MAPKAPK3 PKMYT1 SIK2 MAPK6 FGFR3 PLK1 TSSK6 ALPK1 RIPK3 KSR2 MAPK11 EPHA8 RNASEL CDK15 AAK1 MAPK15 PIM2 TNIK BRD2 WNK4 TEX14 BLK MAPK9 PRKACA NEK9 MAPK3 STK38 MAP2K6 CAMK1G CDK6 TRIB1 MYLK4 PLK3 GRK6 ROR1 PHKG2 AXL MAP3K4 PTK2 WEE2 CDK2 SBK1 TRIM66 ERBB2 TESK2 LCK ERBB3 EPHA7 MKNK2 AURKC CDKL3 MAPK4 PSKH1 RPS6KA3 ULK3 NEK5 DAPK3 GUCY2C TRIM28 NEK2 CSNK1A1L PHKG1 MAP4K5 GAK TRPM7 BRSK1 MAP3K11 ERBB4 DCLK1 PIM1 NUAK1 CDK13 CAMK4 EPHA2 INSRR CDC42BPB PDK1 EEF2K CAMK2B DCLK2 PKDCC STRADA PAK1 SRPK3 SNRK HIPK2 RPS6KC1 ULK2 STK36 CDKL1 JAK3 PRKCA LMTK2 TNK2 CASK ROR2 GUCY2F RPS6KA1 CHEK2 CDK11B NME6 DYRK4 BTK MAPK12 EPHB4 ZAP70 TSSK4 TP53RK SRPK1 GASK1A MAP3K8 KALRN CDKL2 BRDT ERN1 BMPR1B EIF2AK4 GUCY2D EIF2AK1 MERTK GTF2F1 FLT4 NUAK2 NEK4 MLKL VRK1 PRKD1 TLK2 PDK3 MYO3B BMPR1A CHUK AKT1 IRAK3 FASTK STK39 MINK1 CDC42BPG TGFBR2 NME3 EPHA4 STK40 CAMK2D PIK3R4 LYN MAP2K5 RPS6KB2 FER PAK6 PRKCD MAP3K15 RPS6KA6 SPEG BMX PRKD3 ULK4 CAMKK2 NEK1 MAST4 CAMKV ABR TSSK3 ALPK2 EPHA10 BRAF BRSK2 GRK7 TTK PRKCZ DSTYK CDK16 ILK MAP2K2 NME1 CSNK2A1 PDGFRB ABL2 MAP2K4 PRKCI STK31 NME5 PBK ACVR1C STK17A PDK2 PASK DYRK2 CDKL4 AURKA SRMS CDK8 MAP3K12 CDC7 BMPR2 WNK2 CSNK1G3 FAM20A MAP3K1 SMG1 ITK TRIO PAN3 FLT3 CERT1 STK33 TIE1 ARAF VRK3 TTN EPHB2 PIM3 CDK7 MTOR TEK MAP3K6 CSNK1G2 NEK6 STK25 GASK1B LIMK1 CSK NME9 TBK1 IRAK1 PKN3 TNNI3K ADCK5 MARK1 NEK10 MAP3K13 EPHB1 MAST3 ANKK1 STK38L IKBKB PAK2 CDK1 GSK3B MAPK14 BRD3 FRK OXSR1 MOS PTK7 CAMK1D FAM20C FGR SRPK2 MAP3K5 MYO3A CDK4 DAPK2 MYLK3 WNK1 CSNK1A1 CDK10 PLK2 STK16 STK11 JAK2 IKBKE LRRK2 FLT1 TYRO3 TNK1 LATS1 NRBP1 SIK3 AURKB NTRK1 ROS1 LMTK1 PKN1 CDK12 FGFR1 NEK11 PDK4 CSNK1D CAMKK1 STK24 ACVR2B SRC RIOK2 PRKX MAP3K3 MAPKAPK5 PRKG2 STK10 WHR1 PRKCQ VRK2 CDK18 BUB1B BLVRA DDR1 MARK3 ALK EGFR DMPK PRKAA1 BMP2K MAP2K1 BRD4 UHMK1 NRK GRK1 PSKH2 PLK4 SLK ABL1 TAOK1 PDIK1L JAK1 CSNK1G1 MAP2K3 SGK1 MAP4K3 MARK4 CLK4 PAK3 STRADB CDKL5 MARK2 MST1R TTBK1 MAP4K4 DDR2 TBCK CDK3 PRKD2 EPHA1 MATK PKN2 EPHA3 SGK3 KSR1 PINK1 ACVR2A EIF2AK2 GRK5 FYN LTK NME2 STK4 CDC42BPA PTK6 CSNK1E STK32C PRP4K TRIM24 STK35 STYK1 PRKCE CDK9 BAZ1A MAP4K2 TSSK1B WNK3 CAMK2G RPS6KA5 PRKAA2 TRIB2 FJX1 TAOK3 BCKDK RPS6KA4 FGFR2 STK17B PTK2B AMHR2 ROCK2 MAP3K9 NLK LATS2 RIPK2 CHEK1 NEK7 MUSK MET SCYL2 PRKCB CDK19 ADCK1 MAPK10 HIPK3 DYRK3 NME4 PRKACB NME7 ERN2 RPS6KA2 CDK14 MAP3K7 CDK17 MAST2 MASTL SGK2 NPR1 CDK11A TTBK2 SCYL1 GRK4 TAF1 TAOK2 TRIB3 DCLK3 EPHB3 PNCK CAMK2A ADCK2 PRKCG AKT3 TLK1 FAM20B OBSCN

Column: 41598_2018_24457_MOESM2_ESM.xlsx-Oncogene_TSG-Gene
Caption: MGI (Fig. 1) using a high-level SPARQL federated query (see Methods and Supplementary Fig. **S1**)  Supplementary Data S1
Genes (54): PBRM1 NSD3 PTEN VHL ALK FANCC MITF GRM3 FLT4 APC FBXW7 MDM4 FBXO11 AKT3 TNFAIP3 REL TSC2 MYCL RAF1 RB1 LARP4B SMAD4 ATM PPM1D MLH1 PRDM1 EGFR SUFU CCNC AMER1 AKT2 CDKN2C ERG ERBB2 NF2 FANCA MYCN SOX2 MYC MEN1 FANCD2 MDM2 BRCA1 CDKN2A MSH2 STK11 CCNE1 JUN BRCA2 KAT6A TSC1 LRP1B SMARCB1 LMO1

Column: 41598_2018_24457_MOESM2_ESM.xlsx-TK_type-TK
Caption: MGI (Fig. 1) using a high-level SPARQL federated query (see Methods and Supplementary Fig. **S1**)  Supplementary Data S1
Genes (16): TIE1 FER KDR ALK PTK2 SYK INSR PDGFRB TEC MET CSK SRC AXL EGFR RET EPHA1

Column: 41598_2018_24457_MOESM2_ESM.xlsx-TK_type-Official_Symbol
Caption: MGI (Fig. 1) using a high-level SPARQL federated query (see Methods and Supplementary Fig. **S1**)  Supplementary Data S1
Genes (45): EPHA5 SRC EPHB2 TIE1 JAK3 PTK2 EPHA7 KDR ABL2 CSK EPHB6 FLT1 EPHA4 PDGFRB ALK ABL1 EPHA1 TEC INSR FLT4 NTRK2 EGFR FGFR3 RET MET EPHA3 AXL EPHB1 FGFR4 FGFR1 NTRK1 NTRK3 EPHA10 PDGFRA JAK2 EPHB3 TEK EPHA8 EPHB4 EPHA6 JAK1 FGFR2 EPHA2 SYK FER

Column: 41598_2018_24457_MOESM2_ESM.xlsx-Hallmark-Gene
Caption: MGI (Fig. 1) using a high-level SPARQL federated query (see Methods and Supplementary Fig. **S1**)  Supplementary Data S1
Genes (226): SLC45A3 NCOR2 BRD4 RAF1 DAXX CDH1 LIFR BIRC3 PPP6C PIK3CA ACSL3 BCL11A RNF43 RBM10 PDCD1LG2 AR ESR1 CANT1 CDK4 AFF3 ASXL1 SPOP BCL9 EIF3E BRIP1 PSIP1 ERBB2 ERCC2 CREB3L1 KDR CD79A ALK ATP1A1 EPAS1 USP8 CCNE1 PRKAR1A RABEP1 CDC73 FLT3 PRDM16 CTCF DNM2 CACNA1D ATIC BTK POU5F1 EGFR ATRX CARS1 EML4 MYC ETV6 GAS7 HOXA11 JAK2 ERBB4 TGFBR2 CCND1 ASPSCR1 CDH11 FAT4 NFE2L2 PIM1 RNF213 CDK6 KEAP1 TCL1A EPS15 NONO EP300 BMPR1A SDHA CLTCL1 HEY1 FUS ATP2B3 AFF4 SLC34A2 RHOH ELK4 ETNK1 CAMTA1 ERBB3 DDX6 APOBEC3B PBX1 ABL1 CDKN2A CCNB1IP1 BCL10 DDR2 B2M CBFA2T3 PICALM PPARG BCORL1 ARNT HIP1 WAS NRAS CXCR4 MLLT10 PER1 DDB2 RAD21 ZBTB16 PRKACA BUB1B PAX5 ZFHX3 DDIT3 ERC1 CREBBP SUZ12 PREX2 CIC PTPN13 CNBP AXIN1 CCND2 CDK12 POU2AF1 FANCD2 RANBP2 FCGR2B ACKR3 BCL11B FGFR1 KNL1 FAS HNRNPA2B1 TNFAIP3 IL6ST TET1 KRAS PTEN XPO1 DDX5 NAB2 LRP1B ELL ERCC5 DDX10 SMAD3 CARD11 BRCA1 RAC1 PAFAH1B2 TMPRSS2 TP63 EIF4A2 AXIN2 BRCA2 CHD4 PAX8 LZTR1 CBLB FHIT HIF1A FGFR3 DROSHA BLM SFPQ CNOT3 ERCC4 ROS1 JAK3 FAT1 QKI KLF4 ABI1 FIP1L1 CLTC ELF4 CREB3L2 AFF1 TBL1XR1 EWSR1 NDRG1 PAX7 CBFB FOXA1 FGFR4 LEF1 FLT4 SMAD2 CCDC6 LCK ATR CRTC1 BRAF CUX1 PTPRT RAP1GDS1 LMNA FBXW7 EBF1 IGH PPM1D PMS2 FGFR2 ATM RBM15 CD79B ERCC3 ERG TCF7L2 FUBP1 TFE3 VHL GPC3 JAK1 PHOX2B TERT CLIP1 WIF1 APC MAPK1 PTK6 HRAS RB1 MTOR TP53 RHOA DDX3X

Column: 41598_2018_Article_24457.nxml--Gene_Symbol
Caption: There are 2**1**  Domains enriched in both disease variants and PTMs. Adj-PV: adjusted p-value; Average score: an average of VEA score and MEA score; bold text: protein kinase domains (either Pkinase or Pkinase_Tyr)EGFRERBB2BRAFMAP2K3PRKCBCHEK2EPHA5FLT3EPHA7ZAP70PRKACAKITLCKMAP2K1RETAXLCSNK1A1LHCKFGFR2AKT1PAK2EPHB2EPHA3TTNEPHB1BRDTPRKCQ
Genes (12): EPHB2 TTN BRDT AKT1 EGFR EPHA3 PRKCQ EPHA7 PAK2 ZAP70 PRKCB EPHB1
